Paper: PMC8962341
Gene lists read by software from the paper's tables and supplementary files (Rummagene). Names were converted to human gene symbols, whatever the organism studied; row order is not kept.

Column: biomedicines-10-00408.nxml--Gene
Caption: cofactors (ACLY, ACSS2), glycolysis (PKFM), deacetylase activity (SIRT1 and SIRT6), and pyrimidine biosynthesis (CTPS1) (**Table 1**)  Summary of the identifications of phosphosites for enzymes in three biological replicates of MCF7 and MDA-MB-231 sEVs. Six proteins were identified using IMAC and either CID or HCD fragmentation method in all three replicate samples in at least one cell line. In addition, PKFM has also been identified from TiO2 enrichment in two replicates using HCD fragmentation in contrast with the restHCDACLYPFKMSIRT1CTPS1SIRT6ACSS2
Genes (6): ACLY, ACSS2, CTPS1, PFKM, SIRT1, SIRT6
